Paper: PMC10160418
Source: Rummagene, which extracts columns of genes from supplementary tables. Genes are given as human symbols even where the study used another organism, and not in the table's order.

Column: fimmu-14-1095267.nxml--Gene_symbol
Caption: IL10RB, IL12RB1, NCF4, NOD2, SKIV2L, STXBP3, TTC37, TTC7A, and WAS ( Figure 3 , **Table 3**)  Mutations of splice or associated with splicing have been reported in IBD of children and adultsCARD9CUL2IL12RB1c.684C>TMSH2NCF4NOD2c.2798+158C>Tc.2462+7G>TANKZF1CD40LGCTLA4IL10RAc.537G>Ac.368-10C > GIL10RBSKIV2Lc.355-2A>CSTXBP3TTC7Ac.1204-2A>GTTC37WASc.360 + 1G > C
Genes (15): BAG2, SF3B6, HNRNPAB, TXNL4A, MOV10, SFPQ, HSPA5, RNF213, LSM10, DUSP11, ELAVL3, SLU7, ZMAT5, HSPA1A, HNRNPH3

Column: fimmu-14-1095267.nxml--Gene
Genes (16): CUL2, IL10RA, TTC7A, SKIC2, CARD9, SKIC3, CD40LG, STXBP3, NCF4, ANKZF1, MSH2, WAS, NOD2, IL12RB1, CTLA4, IL10RB
